Paper: PMC13542486
Source: Rummagene, which extracts columns of genes from supplementary tables. Genes are given as human symbols even where the study used another organism, and not in the table's order.

Column: mmc1.pdf-0-Unnamed_1
Genes (25): ABCA1, ABCG1, ACAT2, ANGPTL4, ASIC3, BHLHA15, CPT1A, DPYS, FAM221B, FAM24B, HK2, HMGCR, INSIG1, LDLR, LIPG, NALCN, PLA2G3, PPBP, RXFP4, SLC22A6, SREBF2, ST6GAL2, STARD4, TFF3, THBS3

Column: mmc1.pdf-1-Unnamed_1
Genes (37): ACKR2, AGR2, ALDH3A1, AMBN, ANGPTL7, AZGP1, BHLHA15, BHLHE40, CHAC1, CRELD2, CTPS1, CYS1, DERL3, DNAJB9, FKBP5, FOS, GJB1, IFI6, IFITM3, LGALS3BP, MANF, MFSD2A, MS4A7, MT1A, NPM3, OSR1, PER2, PER3, RIPPLY1, RXFP4, SDF2L1, SOCS1, SOCS3, SULT1E1, TCHHL1, TSC22D3, YDJC

Column: mmc1.pdf-2-AQP5
Genes (41): ASNS, ATP10A, AVPI1, CCDC167, CCND3, CRY2, DHODH, DNAJC3, EIF4EBP3, EMG1, FARSA, FEN1, FICD, GALE, GCNT3, HOMER2, HSPA5, HYOU1, KCNN4, KHDRBS3, LPO, MCM5, MCM6, MCRIP2, MPP2, MTUS2, NOX4, PDIA4, PDSS1, PLAC9, POLH, POMGNT2, PREB, REV1, TAC4, TFF3, TIGAR, TPD52L1, TSPAN4, WDR4, ZBTB16

Column: mmc1.pdf-3-WEE1
Genes (44): AKR1C8, APH1B, ARHGEF9, BMF, CDK2AP2, CYFIP2, DNAJB11, DSG2, EEF1E1, ERICH3, GHR, GIPR, GRAMD1B, IGSF3, ITGA2B, KIF3C, KLHL13, LPIN1, LRRN3, MAP6, MMP14, NIP7, NIPAL1, PCDH9, PHTF2, PIGY, PLEKHS1, PORCN, PRR5L, PTX4, PYURF, RETSAT, SELENOS, SH2B2, SLC16A2, SLC7A8, SRM, SYT3, THRA, TMEM164, TUB, YARS1, ZNF23, ZNF608

Column: mmc1.pdf-4-HHIP
Genes (38): ABCD2, AFF2, APLNR, AQP7, ART4, BCO2, BMAL1, BPI, CCDC187, CCR3, CDKL2, CFAP46, CHGB, CIMAP2, CLDN15, CROCC2, ELOVL6, EPB42, FABP3, GUCY2C, KCNB1, KCP, L3MBTL1, LCN6, LRP2, ME1, NPAS2, PROM1, PSD, SCML4, SLC13A5, SLC4A8, SMIM10, SYTL5, TRIL, TXLNB, ZNF19, ZNF510

Column: mmc1.pdf-5-ACE2
Genes (11): ACVR1C, ADIPOQ, AHSP, ALOX15, CCL20, CEBPE, CRB2, RBP7, SLC34A2, TREML1, TUBB1

Column: mmc1.pdf-7-LY6D
Genes (39): C4A, CASP1, CD163, CD86, CHI3L2, CLCA4, CLEC7A, CMPK2, CSF2RA, CXCL8, DTX3L, EPSTI1, FBXO39, FKBP5, GPR84, IDO1, IFI44, IL15RA, LGALS9, LIPG, MS4A7, NLRC5, P2RY13, P2RY6, PARP9, PLAC8, PSMB8, PSMB9, SLAMF8, SLFN11, STAT1, TAP1, TAP2, TFEC, TNFSF10, TNIP3, USP18, WARS1, ZBTB16

Column: mmc1.pdf-8-B3GALT5
Genes (35): AEN, AIF1, ARAP2, ARHGAP15, ASPHD2, B2M, BCL2L14, BCL3, BSPRY, C1RL, C2, CPNE9, CRY1, CTSS, DAPP1, DNAJB1, DNAJC3, FUT2, HSPA5, HSPA8, HSPH1, HYOU1, IKBKE, IRF9, MILR1, MLC1, PER2, RGN, SAMSN1, SDR42E2, SFN, SLC22A5, TLR7, TRIM21, TTLL11

Column: mmc1.pdf-9-LOC100524737
Genes (42): ANKRD55, ATP13A5, BAMBI, CD99L2, CDK15, CHST2, CIART, CIB2, COPZ2, DIPK1B, DNAJC6, EPHB2, FSCN1, GAS2, GP9, KCNAB1, KCP, KIAA1755, KLHL3, LMCD1, LMO3, LRRN1, LXN, MAPK8IP1, METTL26, NR1D2, NTRK3, OCIAD2, OLFM3, PODXL2, RERGL, RGS5, RHBDL1, SDR39U1, SEMA6A, SHISA4, SLC2A4RG, SYT17, TMED3, TMEM44, TYRO3, ZNF510

Column: mmc1.pdf-10-LOC106507828
Genes (44): ADAM11, ADAM12, ADORA2A, APLNR, CARMIL3, CARNS1, CRABP2, CYGB, DBP, DCLK3, EMID1, FEZ1, FNDC5, FRMD5, GLI1, HEPACAM, HSPA2, KIAA1210, MAMSTR, MYCN, NCMAP, NES, NPPC, NR1D1, NRIP2, PPP2R2C, PRRG3, PRSS12, RBP7, SCRN1, SEMA5B, SH3TC2, SHISA8, SLC26A1, SLC6A20, SNAP91, ST6GAL2, STMN4, SYN2, SYNGR3, THSD7B, TMPRSS5, UGT8, VAT1L

Column: mmc1.pdf-11-C9H11orf87
Genes (42): ABCC8, B3GAT1, CAMK2B, CHRNA3, CHRNB2, CLDN19, CLSTN2, DHH, EGFL8, FCN2, FGF1, FOXD2, FXYD2, GAS2L3, GLDN, GNG3, JAKMIP2, KANK4, KCNQ3, LMTK1, LRRTM1, MAL, MT3, NFASC, PEX5L, PLEKHB1, PLPPR5, PMP22, POU3F2, PRPH, PRX, RAB33A, RELN, SDR16C5, SFRP4, SLC25A48, SLC9A3, SNCA, SORCS1, SPTBN5, UCHL1, ZP2

Column: mmc1.pdf-12-STMN2
Genes (18): DRP2, ETNPPL, GCG, GJC3, GPR37L1, HAPLN2, MBP, MLIP, MPZ, NEFH, NEFL, NKAIN2, PLP1, PMP2, SMCO3, SYT1, TAGLN3, TMEM179

Column: mmc1.pdf-15-Gene_name
Genes (38): ACADL, ADI1, ALB, ANK1, ANXA5, APOA4, APOE, ARHGEF17, CCDC43, CENPV, CLASRP, DDRGK1, GNA13, GP9, HARBI1, KRT85, MRPS34, MYG1, MYH10, PFKP, PGLS, PRKCB, RAB21, RASIP1, RETN, RPL39, RPS28, SEC14L3, SERPINH1, SORD, SOWAHD, SPATS2L, SRSF2, THRAP3, TSTD1, U2AF2, UQCRFS1, YWHAB

Column: mmc1.pdf-16-RAB14
Genes (42): ABHD14B, APOA1, ARPC5, ARPIN, ATP5F1E, ATP5PF, ATP6V1C1, BLVRB, CHMP4A, CORO1B, COX5A, DENR, DTD1, DYNLT3, EFNB2, ERAP1, GAA, GRPEL1, HBB, HNRNPH1, HSPA8, IVD, LAMC2, LSM6, MYH9, NDUFB9, PCNP, PIR, PSMA5, PSMA7, PTGS1, RASA3, RCC2, SOD3, STIP1, SYNPO, TAGLN2, THY1, UBE4A, UBQLN2, VTN, WDR1

Column: mmc1.pdf-17-COLGALT1
Genes (38): AKR1A1, CHUK, CNPY2, COBLL1, COL18A1, CTSZ, DNAJA2, ECHDC3, EIF3A, FETUB, GNG2, HOPX, HSPB6, ISG15, KRT35, LRPAP1, LY6G6F, MATN1, NDUFA2, PHF5A, PLCG2, PLEKHF2, PPP2R1A, PPP2R5E, PSMD9, PTPN12, PUS1, RPL18A, RPL28, RPL37A, S100A4, SHANK3, SRSF9, TPR, TUBB1, VAT1, VIM, VPS29

Column: mmc1.pdf-18-LOC110258312
Genes (41): ACTN4, ACTR5, AK4, APMAP, BLOC1S3, CAP1, CDK6, CEBPB, CNRIP1, COMMD5, DNAJB4, EIF4B, EMD, EPX, FGB, GIT1, HNRNPDL, IFIT3, KCTD12, KRT1, LAP3, NDUFA8, NHLRC2, NUDT5, NUP62, PDXK, PKM, PLVAP, PPL, PRDX6, RBBP4, RPL12, RPL27, RPS11, RPS12, SLC25A24, SOD1, TACSTD2, TKT, TPM2, TTLL3

Column: mmc1.pdf-19-HSPB3
Genes (41): AGER, BICD2, C1QC, CASKIN2, CAV1, CBX1, CDKN2AIP, CNPY4, COL4A3, COX6A1, CPNE1, CRKL, DDT, EIF3F, FKBP4, FMO3, FMOD, GMPR, GNAQ, GPD1L, GPLD1, LRATD2, MAPRE2, MX1, NIT2, NSD2, PA2G4, PDCD5, PPIL1, PPP1R3D, PSMC1, PSMD8, RANGAP1, RPS8, RRAGC, SNTB2, SNX12, SRM, SUMO2, TRIP6, VPS35

Column: mmc1.pdf-20-SGCD
Genes (37): ABRACL, ACTBL2, ALDH3B1, APOC2, CAV2, CHCHD2, CLEC3B, COL5A1, DCLK1, EIF3C, EIF5, FGG, FKBP3, H3-3A, HDHD2, INMT, IRF2BPL, KRT82, LRRC47, MACF1, NDUFA5, PPP1R9B, PRKAR2A, RABGAP1, RBM17, RNASE4, RPL13A, RPSA, RRAS, SBDS, SCRN3, SETX, SNRPF, SSRP1, TGM2, VPS28, WDR82

Column: mmc1.pdf-21-RNF114
Genes (38): ACTR3, ADCY3, AGPS, ARPC1A, BLMH, CHMP1A, CHMP6, CLPTM1L, COL6A1, DES, EHD2, EPDR1, FBLN1, GNB3, GNPDA1, HSD17B10, KIF5B, KRT34, LAMA5, NID1, PACS1, PDPR, PFN2, PRX, QARS1, RAB1B, RHOB, RPL11, RPS27A, RPS9, SEPTIN1, SRRT, STAT2, STX11, TAGLN3, THOC7, TXNDC12, UFL1

Column: mmc1.pdf-22-PRKAR2A
Genes (39): APOC3, ARPC2, ATOX1, ATP6V1F, BANF1, CCDC124, CCDC197, CFL2, DAP, DNAJA1, EIF3D, FAS, FMO1, FRG1, GARS1, GNB2, HCFC1, HDLBP, HSPA5, INF2, MCRIP1, MITD1, MMP9, MYCBP, NCK2, PGAM1, PIP4K2A, PLG, PRKAR2B, PSMD7, RBM14, RPL30, RPL34, RPL9, S100A12, SF3B1, SNRPD1, SRSF5, UQCRB

Column: mmc1.pdf-23-PCBP1
Genes (40): A2M, ACAA2, AP1M2, CDC42, CEL, CRIP2, CROCC2, DCTN1, FSCN1, GMPR2, H1-0, HNRNPH2, HNRNPK, IPO5, KRT2, KRT5, LMAN1, LMNB1, LMOD1, NOLC1, OTUB1, P3H1, PEBP1, PGP, POSTN, PPBP, PSTPIP2, QSOX1, RANBP1, RPLP2, RPS15A, RPS17, S100A8, SLC4A1, SSBP1, TARDBP, TIMM13, TIMM9, TSLIG3A, UPF1

Column: mmc1.pdf-24-Unnamed_0
Genes (42): ALDOA, ANKRD44, APOA2, ARCN1, ARPC3, CD248, CLINT1, COL6A3, COMMD3, COXFA4, DARS1, EZR, FGF2, FTL, G6PD, GATD1, GSN, H2AC21, ITCH, LANCL1, LTBP4, MIEN1, MYG1, NDUFS5, NUDC, PCOLCE, PGLYRP1, PITHD1, POGLUT2, PRELP, PRPF8, RPL6, RPS27L, SAP18, SAR1A, SELENOF, SERPINC1, SFTPA1, SMARCC1, SPAG8, VAC14, ZFPL1

Column: mmc1.pdf-25-Unnamed_0
Genes (42): ARPC5L, CAVIN1, CCAR2, COX5B, CRYAB, EEF2, EIF3J, FERMT3, KCNE2, LAMB2, LGALS13, LXN, MC2R, MIF, MYDGF, NDUFB10, NEK7, NELFB, NUDCD2, PAFAH1B3, PALLD, PARK7, PFDN2, PPP1R12A, PSMD6, PUS7, RAB24, RPL18, RPL36, RPN1, RPS14, RPS18, RPS4X, SSB, THBD, TLN1, TMEM74, TPP1, UAP1L1, UBE2Z, UMPS, WDR26

Column: mmc1.pdf-26-AZU1
Genes (42): AAMDC, ABCB10, ADIRF, ANXA11, BAG3, BCAP31, BCAS2, CACYBP, CAVIN3, CLIC3, COL6A2, COTL1, DUSP28, GAPDH, H1-2, H1-3, KDM3B, KRT10, LCP2, MAPK14, NEDD8, NIBAN1, PABPN1, PFDN1, PLCD1, PODN, POGLUT3, PRDX4, PSMC2, RAB5C, RCN1, RPL23, SIGLEC1, SMARCA5, SRGN, STRAP, SUSD2, TFAM, TIMM10, TMSB15A, TXNDC9, VARS1

Column: mmc1.pdf-27-UBE2V1
Genes (42): APPL1, ATP1B1, ATP2B3, AVIL, BGN, C7, CERT1, CFP, DDX17, DOCK1, DSG3, FN1, FN3KRP, KPNB1, LMNA, LSM3, MAVS, MCCC2, NAPB, NDRG2, NDUFA13, NIBAN2, NOSTRIN, PDIA3, PELO, POLR2A, PPP1R12A, PRKG1, PURB, RPL13, RPL23A, RPS25, RRBP1, SERPINB10, SRSF3, SSH3, TES, TMPRSS11D, TNS2, TRMT112, VPS25, YWHAG

Column: mmc1.pdf-28-MRC2
Genes (42): ACLY, ATP6V0D1, BAG2, C4BPA, CA1, CAPN5, CLTB, COX4I2, CYB5R3, H2AZ1, HBB, HIP1R, HNRNPM, HSPD1, IFIT5, IGBP1, KANK3, LCP1, NCF1, NFKB1, NHERF2, NUP35, NUP88, PFN2, PSMC4, PTMS, RAB23, RBM8A, RIDA, RPL11, RPL21, RPL38, RPS16, SH3BGRL, SULT1C4, SUMF2, TRIM25, UBAC1, UBE2L3, UBE2M, YWHAE, ZNF22

Column: mmc1.pdf-29-DPY30
Genes (39): ANXA4, APRT, COPB1, CSTB, DDAH2, DYNLL1, EFHD2, EHD4, EIF4EBP2, ESD, ETHE1, GGH, GLRX, GNG12, GSTO1, H1-10, HCK, HLA-DQA1, HSPG2, IL1RN, IQGAP1, KRT18, LIMA1, METTL3, NES, OLFML3, PAG1, RETSAT, RPRD1A, RPS3A, RSU1, SGSH, SUB1, SUPT16H, TBC1D10B, TF, THBS1, WASHC4, XIAP

Column: mmc1.pdf-30-APOB
Genes (39): ACO2, AHCY, AHNAK, AK3, AP2A1, ARPC1B, CASP7, CBR3, CDC40, CDH11, CGGBP1, CKAP4, CLIC4, COG2, EIF2S2, ETF1, EVPL, FABP4, FIS1, GLO1, GZMB, HSD17B2, HSPD1, ING1, LSM8, MOGS, OAS1, OSTF1, PDE12, PDXK, PFDN6, PRTN3, PTPN23, RPL4, SEC62, SFTPB, SMU1, SPTB, UBA1

Column: mmc1.pdf-31-DCPS
Genes (44): ABI3BP, AKR1B1, APCS, ATP5IF1, BIN2, BMP2K, CAT, CFD, CLIC2, CLTA, CMPK2, CNBP, CNN1, DDAH1, DYNC1H1, EVL, GBP1, GPI, HNRNPM, IGF2BP2, ITIH1, IYD, LMAN2, LSM12, MESD, MRPL12, MYO1C, NAPRT, NCCRP1, NDUFA12, PDLIM1, PGRMC2, PHPT1, PLXNB2, PRDX5, PSMB4, PSMD11, PTGR3, RPL32, TMSB10, TSFM, UBA2, VDAC1, YWHAH

Column: mmc1.pdf-32-LOC110255360
Genes (40): ABCA1, ARHGDIB, BLOC1S1, BUB3, CCT8, CHMP4B, CREB1, CRELD2, CRIP2, CS, CSPG4, CST3, DIAPH1, DPYSL3, EEF1AKMT1, ELAVL1, EPPK1, EXOC3, FTH1, GC, GOT1, HTRA4, ITGA1, ITGA3, KRT7, PFKL, PODXL, POLR2B, PPID, PPM1F, PPP1R14A, PSMD14, RDH14, RHOA, RNF20, RPS19, SERPIND1, TMED10, TPPP, TXNDC5

Column: mmc1.pdf-33-H3C15
Genes (38): ACTR6, ALDH1L2, ARHGDIA, ATP5MK, BPGM, CA2, CD68, CNDP2, CRYM, DERPC, DNAJB1, EIF1, FMO2, GMPPB, H2AX, IDI1, KRT19, LPCAT1, MTREX, NAGK, PSAP, PURA, PZP, RGCC, RPL13A, SEC61B, SF3B4, SFPQ, SKP1, SPIN1, STK38L, TBX2, TMSB4X, TNXB, TUFM, UBR4, WNT9B, XPO5

Column: mmc1.pdf-34-RPL31
Genes (40): AKAP12, AKAP6, ALDOA, BASP1, BST2, CARHSP1, CAVIN2, CD177, CHD4, COL3A1, COX4I1, DCN, DHX15, ECHS1, EMC8, FASN, FKBP1A, FLOT1, GLB1, GNG5, HINT1, HNRNPF, ITIH1, KHDRBS1, LRRC57, MARCKSL1, MATN4, NEBL, PLCB3, PRPS2, RAB5A, RING1, RPL7A, SORBS3, TIMM8A, TMX1, USP9X, WDR13, YAP1, YARS1

Column: mmc1.pdf-35-APEX1
Genes (39): AFG3L2, ALAD, ANP32A, ARHGAP4, CD59, CLEC14A, CLIC1, CMBL, CRABP1, CRISP3, CTSD, DCXR, DHRS7, FABP3, GET3, GFER, LAMA4, LAMB3, LIMS1, LUM, LY75, LYVE1, NDUFA7, NDUFS4, NDUFV1, NME1, OGN, OLFML1, PARP1, PECR, PPP1R7, RRAD, SBSPON, SNCG, TEKT2, TPPP3, VAMP8, WDR18, WDR81

Column: mmc1.pdf-36-SULT1A3
Genes (15): CAD, CD44, COL6A3, COPS2, CYC1, DTX3L, EIF5B, HMCN1, KLKB1, LAMA3, LBR, LTA4H, MARCKS, S100A9, SCGB1A1

Column: mmc1.pdf-37-Gene; mmc1.pdf-38-Gene; mmc1.pdf-39-Gene
Genes (18): CASP1, CD86, CTSS, CXCL10, CXCL8, CXCL9, GBP1, HSPA6, IFI27, IKBKE, IRF7, IRF9, OAS2, STAT1, TAP1, TAP2, TLR7, TNFSF10

Column: mmc1.pdf-43-IL18
Genes (22): IL18, IL1B, IL1RN, IL6, ISG15, MUC5B, MX2, OAS1, OAS2, OASL, PPARGC1A, PPIA, RELA, RPL13A, RSAD2, SOCS3, TMPRSS11D, TMPRSS2, TRIM25, USP18, YWHAZ, ZBP1

Column: mmc1.pdf-44-Unnamed_0
Genes (24): ACTB, CASP1, CCL2, CCL8, CD163, CXCL11, CXCL9, EIF2AK2, GAPDH, HPRT1, IFI44, IFIT1, IFIT3, IFITM1, IFITM3, IFNAR1, IFNB1, IFNG, IFNL3, IL12A, IL15, IL18, IL1A, IL1B

Column: mmc1.pdf-45-IL6
Genes (23): CXCL8, IRF1, IRF2, IRF3, IRF7, IRF9, ISG15, ISG20, LY96, MAVS, MX1, MYD88, NLRP3, NOD2, PPIA, RNASEL, RSAD2, SFTPA1, SMOC1, STAT1, STAT2, TLR3, TLR7
